Paper: PMC4591042
Source: Rummagene, which extracts columns of genes from supplementary tables. Genes are given as human symbols even where the study used another organism, and not in the table's order.

Column: v1.xml-Table_1-Gene_Symbol
Genes (8): EIF2AK3, KRCC1, SMYD1, FOXI3, THNSL2, RPIA, SPMIP9, FABP1
